Paper: PMC10025547
Source: Rummagene, which extracts columns of genes from supplementary tables. Genes are given as human symbols even where the study used another organism, and not in the table's order.

Column: fonc-13-1138481.nxml--Targeted_molecules_pathways
Caption: reported that resistance to certain circRNAs can occur during the treatment of CRC ( **Table 3**)  CircRNAs upregulated or downregulated in CRC, with the implication in therapy resistanceCCND2, wnt/β-cateninPFKFB3NFIB, AKTpathwayTRIM67CCND1ABCC1KLF12FOXM1, wnt/β-cateninABCC5,BCL2,AKTpathwayMSI1
Genes (6): ABCC1, MSI1, CCND1, KLF12, PFKFB3, TRIM67
